Paper: PMC4196129
Source: Rummagene, which extracts columns of genes from supplementary tables. Genes are given as human symbols even where the study used another organism, and not in the table's order.

Column: ijmsv11p1270s1.xls-Table1-Unnamed_1
Caption: miR-377 targets 11, 13-16. Other genes with less stringent criteria are shown in the **Supplementary Material**  Table S1: The list of genes with significant enrichment of the hsa-miR-377 seed-matched sequence in the 3'-UTRs. Table S2: The gene list for Sylmer program  Click here for additional data file
Genes (767): CCDC43 HLA-C SESTD1 PPIL3 COQ9 NFATC3 CALR CTTN ZNF280A NKRF TMCC1 RAB1A FGFR1 PRELID3B TXNIP APEX2 TPD52L2 TMBIM6 KCNK2 NPM1 CRYBB2 SLCO3A1 APOLD1 PURB SARAF GLIS3 GPBAR1 CGGBP1 HDAC2 TOX4 DIPK2A CD164L2 DERL1 TRAM2 DCUN1D1 IL33R DNAJB1 DPF2 GLTP MRFAP1 PRKCI AKR1E2 KLF11 EIF4B BIRC2 SETX DUSP5 KLF6 FOXN3 COG3 SGCB RNF169 LBH NOMO2 OPA1 RGPD5 RCBTB1 VPS37A TAGLN SLC50A1 RAP1B SRP54 SPOPL TNRC6B B4GALT1 H3-3B SLC39A9 DPYSL2 RNF135 TM9SF3 CUL4A NSD2 BMPR2 CDV3 GPR183 RNASEL MTA2 NIT1 RBM39 TNFAIP2 BEST1 TOB1 ATP5MG EML1 CSE1L HINT1 WTAP LAMP2 PAPPA DSEL ZRANB2 H6PD PPP3CA MTG2 PDCD4 ANKRD1 GUCD1 EPAS1 GOLM2 UBE2J1 MEDAG GAK AKAP8L WSB2 CAMK2D KMT5A CLDN11 GON7 SNRNP40 SSRP1 ZKSCAN5 ZNF587 QDPR UGDH DENR DCN MTFR1L COX16 TEAD1 CD81 MOXD1 STRN3 TRIM28 IL11 MAP4 PAN3 NANP TMED10 GPBP1 SLC7A1 PTGFR PUM2 SPICE1 TMED5 ZSCAN20 CCNB1IP1 IL24 PGM5 TWIST1 MDH2 TTLL12 COL1A1 GCH1 PPM1A RPP30 LIN7C DDX24 CNN3 CEP135 MACF1 SPECC1 ZZZ3 GFPT1 IFRD1 TMEM131L GSN SLC7A2 WNT5A USP22 NIPA2 GLT8D2 WASHC2A PINK1 RAB3GAP1 SPTBN1 BCAT1 LRRC59 TMEM69 SOD2 TMEM41A JAK1 MYBBP1A CAV1 KLHL24 KPNA1 RPS10 H2BC18 ACOX1 GDAP1 CARMIL1 INO80C LRRC37A MTMR12 MTFP1 ARID4B THSD1 RBL2 VPS8 CACUL1 PSMB4 EPM2AIP1 PRICKLE2 DENND11 TIMM22 PSMG3 RAB2B ERBIN FUBP1 HVCN1 VMP1 GCN1 CACFD1 LARP4B DDB2 ATP6V1B2 SUSD6 SRSF11 RPL27A UBA6 LASP1 CDH13 ZBTB38 MYCBP2 B3GLCT FOXRED2 NUP42 UBE2D2 LRRC17 MCM7 ICMT ROBO1 CTNNB1 MID1IP1 LUM ZC3H7B DCBLD2 CTNND1 STAT3 CDIP1 RPL27 USP47 SEC22C PDE4B STK17A TPP1 RBM25 MIX23 NRP2 CDC42SE2 GTF3A ZCCHC7 CD47 EIF2S1 CSDE1 TM4SF1 PNPLA2 MSMO1 ALYREF MYNN PCDH10 SLC68A1 SLC2A12 WIPF2 TMEM263 DHDDS VOPP1 RPS19BP1 MKNK1 CALCOCO1 ANKRA2 GHITM TULP4 PLB1 SLC16A14 RPL38 PRR16 BTAF1 PLCL2 CNPPD1 IGF1R RAP2C SUMF2 MAP3K7 TMTC3 PIK3CA CAPZA1 C18orf54 EGR2 PRKG2 CDH11 DICER1 AKTIP FAM241B CSNK1G3 MIER1 PSME3 PAPSS1 MEST COLGALT1 KCTD6 ABL1 MAP4K5 RBM6 CERS5 RTCA CCND2 ARID5B CDK2 RYK TSPYL1 ATP6AP2 APOL2 CISD1 TMEM167B PRCC UBP1 C6orf62 PPP1R3B RNF146 NAA15 CDC26 RETREG1 XRRA1 ABO RRS1 CD68 GIPC2 FAS RNF144B DNAJC16 MANEA GALC CBR4 CSNK2A1 YIPF6 TRIM5 ODC1 WDR55 VGLL3 COG5 RPS27 AXL DFFA ROPN1B MTNR1B HLA-E HLA-B PRKCA SHISA5 IGF2 LIN28B CAPZB MYLK STX17 POGLUT1 WBP2 SET PSD ANKS1A TLK1 NIPAL3 DCP2 PARP14 WIPI1 MEIS1 HSP90B1 TLDC2 EZR RHOA C1orf198 TOR1AIP2 SAR1A HCCS SLC39A11 AEBP2 POLR2J2 SDCBP UGP2 WDR36 KRTAP13-2 RBP1 LRP4 PRRG1 DZIP3 RAB21 STX16 EIF2S3 GASK1B CNP KIR3DL1 TMX2 B2M TUBGCP4 EDEM3 TP53 PAQR7 MRPL35 RPS24 IHO1 COL5A2 CD44 RND3 WHAMM TAPBP PGM1 ZNF526 MINDY3 PDS5B VWA5A NOL8 ATP1B1 DCAF10 KDM5B EBP HMBS ADGRF5 FERRY3 PLCG1 FKBP1B DDI2 LMO7 PRMT5 STC1 LAMA2 RGPD6 C22orf15 YWHAE SOX21 FJX1 CAMK2N1 CREM IGF2BP2 FST RER1 FYRD1 SEC22B CHIC2 STC2 BCL2L1 OAZ2 OSER1 TMEM14B PDHB MTPAP RNF19B DEDD AFDN TBC1D14 PDGFC SAT1 CKAP4 FAM89A MYADM SCPEP1 ITGAV CFH DLG3 PCMTD1 C1orf56 CEP44 SLAMF8 KIF13B GCLC TNFRSF21 USP14 CAPRIN2 AGO1 RAP2B TBL1X HOXA3 CLCN6 NRAS CHMP7 RUNDC1 P4HA1 SLC30A7 DNAJC15 NCOA4 MARCKS KCTD2 ITPRID2 RBM22 VASH1 THUMPD1 ADAM17 SMURF2 CNEP1R1 PICALM TAF7 MIDEAS COX15 AP1S2 CNOT6 TBXA2R ARRDC3 XPNPEP3 DTNA KITLG MCU C5orf22 GLUD1 GTF2E1 HNRNPDL NOMO1 PCDHGC3 NME7 PSAP PAQR5 GLUL TBC1D1 ACTB PGRMC2 PPP6R3 CASP8 RAB22A SLC26A2 CLASP2 HCST RNF182 PITPNA STAT2 TMCO1 GNL3L FAM110B ZSCAN18 KPNA6 RAB29 ARGLU1 CDR2L TSC1 ARF6 PPIP5K2 IFI6 PPP2CB GOLPH3L CTBP1 JRKL RAB33B NONO IRAK4 GRAMD2B ZNF641 ARL4D AKT2 CDC42SE1 LSM12 LNPK PPP1CB SLC35F6 FZD6 SLC7A11 RPN1 PKM CAPN7 RPL9 MGP SLC4A5 SPAST C1QC EIF5B MSH3 SAP30L XYLT2 RNF7 NUDT11 UBE4B DND1 WASHC2C HSP90AA1 TEDC2 AKAP9 ACTR1A CALCOCO2 PTPN11 SLC38A2 EHD3 ZNF2 SESN1 MSRA TIMP3 COQ10B TMEM183A RSRC2 MTMR2 SRSF1 SVIL GPR180 RPS21 ACSS2 TGFBR1 COLQ PSMA4 TGM2 HSPA5 MNT ANP32E SPARC EIF5A2 SLC25A11 TNFRSF11B UBQLN4 SRPRB TRA2A BIRC6 ZFAT COPE CCDC181 PFN2 IVNS1ABP PTPRS LRRC37A2 RTL10 SORT1 EGR1 SLC39A10 QRICH1 THAP12 SRSF6 CELSR2 HNRNPH1 ZCCHC10 TDRD3 NDRG1 ABCA1 C8B CUL5 ZNF813 LYSMD1 FKBP9 EIF5AL1 ARPC4 ZBTB4 CBLN3 ROPN1 TCTN1 HMGCS1 CSNK1A1 EXOSC6 EGFLAM TPGS2 PTP4A1 VTA1 ALG13 CCDC9B DDAH1 TRAPPC4 SH3BGRL2 SPTLC1 MATN3 BCKDK RASSF5 MAPK1IP1L HLA-A UBL4A UBL3 ETV5 STX8 ATP5MF TBCE SKA2 KCNC2 TRIM35 YWHAQ BDKRB2 NDE1 CBX1 RBCK1 HEG1 PSD2 UNC119B RAB40B PI4K2B RO60 INS-IGF2 RNF103 COA3 ZC3HAV1 CYFIP2 PIM2 CDC42 PDLIM1 ORC6 RAB10 RALGAPA2 REV1 EDEM1 YWHAZ JUND ETNK1 MCC FTL PEBP1 NOMO3 SLC16A4 XRCC5 ZNF518B ADD1 TMSB4X PCYT2 GNAI3 ACVR2A SON ZNF580 UBE2G1 PRPS2 APLP2 PTEN ANKRD10 TRAPPC6B ATRN FTH1 ARHGAP1 CLEC2D ARHGAP32 ZNF260 PCBP2 NFXL1 MAPK8 DCUN1D4 SOX4 EZH2 ACTA2 SPRY4 IGFBP5 DLX2 FNIP1 C1orf174 SRSF3 MNAT1 TMED2 MYL6 AP2B1 OAT ECHS1 CD59 TMEM176A WBP1L ZNF425 TMEM106B PEX10 PDZRN4 ZFX VDAC1 QKI ASNS ADAMTS1 PHC1 PALS1 RBBP4 FBXO30 COPA GDE1 TRIM23 TENT2 UROD HINFP SNAP25 ADCY2 NRP1 PRB4 HEATR1 ARL4C ASAH1 GCLM CFDP1 MTFMT TMEM130 DESI2 CMSS1 TMEM260 PHLDA1 IWS1 KIF3B IGF2BP1 ANAPC16 SRP19 ANKRD50

Column: ijmsv11p1270.nxml--Gene
Caption: In the present study, we are able to identify **1**  The target genes of hsa-miR-377 aZRANB2PITPNAGCH1CSE1LPPM1AVTA1KITLGCLASP2SONRPP30CLEC2DEIF5BKLF6
Genes (13): VTA1 PITPNA PPM1A CLASP2 EIF5B CSE1L GCH1 KLF6 RPP30 SON ZRANB2 KITLG CLEC2D
